Paper: PMC12604993
Source: Rummagene, which extracts columns of genes from supplementary tables. Genes are given as human symbols even where the study used another organism, and not in the table's order.

Column: Table1.docx-1-Gene
Genes (5): TP53, GPX4, TOP2A, GAPDH, SLC7A11
